Paper: PMC8550143
Gene lists read by software from the paper's tables and supplementary files (Rummagene). Names were converted to human gene symbols, whatever the organism studied; row order is not kept.

Column: msphere.00627-21-sd003.xlsx-Sheet1-Unnamed_0
Genes (6): C2, C3, C4A, C5, C6, C7
